Paper: PMC11744699
Gene lists read by software from the paper's tables and supplementary files (Rummagene). Names were converted to human gene symbols, whatever the organism studied; row order is not kept.

Column: ADVS-12-2405758-s001.docx-5-Gene
Genes (11): ADAM10 CCND1 CCND2 CCND3 FOSL1 GAPDH JAG1 JUN MYC NOTCH2 TCF7L2
